Paper: PMC8006339
Gene lists read by software from the paper's tables and supplementary files (Rummagene). Names were converted to human gene symbols, whatever the organism studied; row order is not kept.

Column: 12885_2020_7781_MOESM1_ESM.docx-1-Mutated_gene
Caption: additional FISH analysis. Fusion specific PCR primers were constructed for each case (Additional file **1**)  Additional file 1: Table S1, Table S2
Genes (6): CRLF2, PTPN11, KRAS, JAK1, NRAS, JAK2
